Gene lists read by software from the paper's tables and supplementary files (Rummagene). Names were converted to human gene symbols, whatever the organism studied; row order is not kept.

Genes (8): TEAD2 NRF1 DHCR24 MBP HINFP TCFL5 TEAD3 ZFP36L1
Column: 12876_2024_Article_3183.nxml-Table_3-Transcription_factor

Paper: PMC10913589
